Paper: PMC7340514
Source: Rummagene, which extracts columns of genes from supplementary tables. Genes are given as human symbols even where the study used another organism, and not in the table's order.

Column: zr-41-4-423.nxml--Father_ID
Caption: groups. We also identified 11 different mothers and 11 different fathers of Chinese sturgeon (**Table 3**)  Information on pedigree based on sibling relationships in wild juvenile Chinese sturgeonF1F2F3F4F5F6F7F8F9F10F11
Genes (9): ATP5PF F10 F11 F2 F3 F5 F7 F8 F9
